Paper: PMC11195603 (part 3 of 5)
Gene lists read by software from the paper's tables and supplementary files (Rummagene). Names were converted to human gene symbols, whatever the organism studied; row order is not kept.

Column: jamapsychiatry-e241429-s002.xlsx-eT31_TWAS_top_genes-Unnamed_2
Genes (197): AARS1 ACO2 ACSBG1 ACTR1A ADAMTS7 ADARB1 ADD1 ALKAL2 AMBRA1 AMT ARFRP1 ARID5B ARIH2 ARL17B ARL3 ARPC1B ARPC5L AS3MT ATG13 ATP5MC1 ATP5MF ATP5MK BAG5 BCKDK BORCS7 BTRC C3orf62 C8orf88 CADM2 CCDC134 CCDC167 CCDC71 CD47 CELSR3 CEMIP CHCHD5 CHRNA2 CHRNA5 CHRNB2 CILK1 CKAP5 CKB CLEC18A CNNM2 COA8 COG8 COL16A1 COQ5 CUEDC2 CYP17A1 DAG1 DALRD3 DESI1 DGKZ DPH2 ERCC8 EXD2 FAM151B FBXL16 FBXO31 FBXO9 FLOT1 FZD7 GAPVD1 GFRA3 GMPPB GPX1 GRK4 GSTO2 H2BC11 H2BC5 HHLA2 HSPA5 HYKK IFT57 IHO1 IMMP2L IMPDH2 IP6K1 IREB2 KDM4A KIF26A KLC1 KLHDC8B LAMB2 LIME1 LRRC37A2 LRRN3 MAP1LC3B MAPKAP1 MARK3 MDK MEI1 MON1A MORF4L1 MRPL43 NBEAL1 NCKIPSD NDUFAF3 NFAT5 NICN1 NIP7 NOB1 NOL4L NPM1 NPM2 NQO1 NSUN3 NT5C2 OTUD6B P4HTM PBX3 PCGF6 PDCD11 PDE4B PEX16 PGAP3 PHF21A PHF5A PIK3C2A PIP4P2 PMM1 POFUT2 POLR3H PPP1R13B PPP6C PRKAR2A PRMT6 PRPF40B PRSS53 PSD PSMA4 PTK6 QRICH1 RABEPK RANBP17 RANGRF RBM33 RERE RGL2 RNF123 RPS26 RPS6KC1 RTEL1 SEMA3F SETD1A SFR1 SFXN2 SH3BGR SHC1 SKIC8 SLC5A11 SLC68A1 SMARCD1 SMIM15 SNF8 ST3GAL3 STMN3 SUFU TCF20 TCTA TEF TENM2 TLR2 TLR4 TM9SF4 TMEM131L TMEM267 TNFRSF6B TOB2 TOP2B TRAIP TRIM8 TRMT61A UBE2E3 UQCRC1 USP34 USP4 VIRMA WBP1L WDR12 WDR24 WDR6 WDR90 XRCC3 XRCC6 YIPF4 YTHDF1 ZBED8L ZBTB46 ZEB2 ZFYVE21 ZGPAT ZNF652 ZNF655 ZNF668 ZSCAN9

Column: jamapsychiatry-e241429-s002.xlsx-eT32_TWAS_PPH4_0_8-Unnamed_2
Genes (121): AARS1 ACO2 ADD1 ALKAL2 AMT ARFRP1 ARID5B ARL17B ARPC1B AS3MT ATG13 ATP5MC1 ATP5MF BCKDK C8orf88 CADM2 CCDC134 CCDC167 CD47 CEMIP CILK1 CKAP5 CKB CLEC18A CNNM2 COG8 COL16A1 COQ5 CYP17A1 DAG1 DGKZ ERCC8 FBXL16 FBXO31 FBXO9 FLOT1 GMPPB GPX1 GRK4 H2BC11 H2BC5 HHLA2 HSPA5 ID1 IMMP2L IP6K1 KDM4A KLHDC8B LIME1 LRRC37A2 LRRN3 MAP1LC3B MAPKAP1 MDK MEI1 MRPL43 NBEAL1 NCKIPSD NFAT5 NICN1 NIP7 NSUN3 NT5C2 PCGF6 PEX16 PGAP3 PHF21A PIK3C2A POFUT2 PPP1R13B PPP6C PRKAR2A PRMT6 PRPF40B PSD PSMA4 QRICH1 RANBP17 RBM33 RERE RGL2 RPS26 RPS6KC1 RTEL1 SEPTIN3 SETD1A SFR1 SH3BGR SHC1 SLC5A11 SLC68A1 SMARCD1 SMIM15 SNF8 STMN3 TCF20 TCTA TLR2 TM9SF4 TMEM131L TMEM267 TNFRSF6B TOB2 TOP2B TRIM8 USP34 USP4 VIRMA WDR12 WDR24 WDR90 XRCC3 XRCC6 YIPF4 ZBED8L ZFYVE21 ZGPAT ZNF652 ZNF655 ZNF668 ZSCAN9

Column: jamapsychiatry-e241429-s002.xlsx-eT32_TWAS_PPH4_0_8-Unnamed_29
Genes (19): ARL17B CEMIP COQ5 ERCC8 FLOT1 LRRC37A2 MCTS2 MRPL43 NSUN3 RBM33 RGL2 RPS6KC1 SHC1 SMIM15 TLR2 TMEM131L TOP2B YIPF4 ZSCAN9

Column: jamapsychiatry-e241429-s002.xlsx-eT32_TWAS_PPH4_0_8-Unnamed_31
Genes (19): ARL17B CEMIP COQ5 ERCC8 FLOT1 ID1 LRRC37A2 MRPL43 NSUN3 RBM33 RGL2 RPS6KC1 SHC1 SMIM15 TLR2 TMEM131L TOP2B YIPF4 ZSCAN9

Column: jamapsychiatry-e241429-s002.xlsx-eT36_PPH4_0_8_comparison-Unnamed_2; jamapsychiatry-e241429-s002.xlsx-eT36_PPH4_0_8_comparison-Unnamed_14
Genes (119): AARS1 ACO2 ADD1 ALKAL2 AMT ARFRP1 ARID5B ARL17B ARPC1B AS3MT ATG13 ATP5MC1 ATP5MF BCKDK C8orf88 CADM2 CCDC134 CCDC167 CD47 CEMIP CILK1 CKAP5 CKB CLEC18A CNNM2 COG8 COQ5 CYP17A1 DAG1 DGKZ ERCC8 FBXL16 FBXO31 FBXO9 FLOT1 GPX1 GRK4 H2BC11 H2BC5 HHLA2 HSPA5 IMMP2L IP6K1 KDM4A KLHDC8B LIME1 LRRC37A2 LRRN3 MAP1LC3B MAP3K20 MAPKAP1 MCTS2 MDK MEI1 MRPL43 NBEAL1 NFAT5 NICN1 NIP7 NSUN3 NT5C2 PCGF6 PEX16 PGAP3 PHF21A PIK3C2A POFUT2 PPP1R13B PRKAR2A PRMT6 PRPF40B PSD PSMA4 QARS1 QRICH1 RANBP17 RBM33 RERE RGL2 RPS26 RPS6KC1 RTEL1 SEPTIN3 SETD1A SFR1 SH3BGR SHC1 SLC5A11 SLC68A1 SMARCD1 SMIM15 SNF8 STMN3 TCF20 TCTA TLR2 TM9SF4 TMEM131L TMEM267 TNFRSF6B TOB2 TOP2B TRIM8 USP34 USP4 VIRMA WDR12 WDR24 WDR90 XRCC3 XRCC6 YIPF4 ZBED8L ZFYVE21 ZGPAT ZNF652 ZNF655 ZNF668 ZSCAN9

Column: jamapsychiatry-e241429-s002.xlsx-eT36_PPH4_0_8_comparison-Unnamed_3
Genes (117): AARS1 ACO2 ADD1 ALKAL2 AMT ARFRP1 ARID5B ARL17B ARPC1B AS3MT ATG13 ATP5MC1 ATP5MF BCKDK C8orf88 CADM2 CCDC134 CCDC167 CD47 CEMIP CILK1 CKAP5 CKB CLEC18A CNNM2 COA8 COG8 COQ5 CYP17A1 DAG1 DGKZ ERCC8 FBXL16 FBXO31 FBXO9 FLOT1 GPX1 GRK4 H2BC11 H2BC5 HHLA2 HSPA5 IMMP2L IP6K1 KDM4A KLHDC8B LIME1 LRRC37A2 LRRN3 MAP1LC3B MAPKAP1 MDK MEI1 MRPL43 NBEAL1 NFAT5 NICN1 NIP7 NSUN3 NT5C2 PCGF6 PEX16 PGAP3 PHF21A PIK3C2A POFUT2 PPP1R13B PRKAR2A PRMT6 PRPF40B PSD PSMA4 QRICH1 RANBP17 RBM33 RERE RGL2 RPS26 RPS6KC1 RTEL1 SEPTIN3 SETD1A SFR1 SH3BGR SHC1 SLC5A11 SLC68A1 SMARCD1 SMIM15 SNF8 STMN3 TCF20 TCTA TLR2 TM9SF4 TMEM131L TMEM267 TNFRSF6B TOB2 TOP2B TRIM8 USP34 USP4 VIRMA WDR12 WDR24 WDR90 XRCC3 XRCC6 YIPF4 ZBED8L ZFYVE21 ZGPAT ZNF652 ZNF655 ZNF668 ZSCAN9

Column: jamapsychiatry-e241429-s002.xlsx-eT36_PPH4_0_8_comparison-Unnamed_53
Genes (126): AARS1 ACO2 ADD1 ALKAL2 AMT ARFRP1 ARID5B ARL17B ARPC1B AS3MT ATG13 ATP5MC1 ATP5MF BCKDK C8orf88 CADM2 CCDC134 CCDC167 CD47 CEMIP CILK1 CKAP5 CKB CLEC18A CNNM2 COG8 COQ5 CYP17A1 DAG1 DGKZ ERCC8 FBXL16 FBXO31 FBXO9 FES FLOT1 GPX1 GRK4 H2BC11 H2BC5 HHLA2 HSPA5 IMMP2L IP6K1 KDM4A KLHDC8B LIME1 LRRC37A2 LRRN3 MAP1LC3B MAP3K20 MAPKAP1 MCRS1 MCTS2 MDK MEI1 MRPL43 NBEAL1 NFAT5 NICN1 NIP7 NSUN3 NT5C2 PCGF6 PEX16 PGAP3 PHF21A PIK3C2A POFUT2 PPP1R13B PPP1R1B PRKAR2A PRMT6 PRPF40B PSD PSMA4 QARS1 QRICH1 RANBP17 RBM33 RERE RGL2 RPS26 RPS6KC1 RTEL1 SEPTIN3 SETD1A SFR1 SH3BGR SHC1 SLC5A11 SLC68A1 SMARCD1 SMIM15 SNF8 SNU13 STARD3 STMN3 STUB1 TCF20 TCTA TLR2 TM9SF4 TMEM131L TMEM267 TNFRSF6B TOB2 TOP2B TRIAP1 TRIM8 USP34 USP4 VIRMA WDR12 WDR24 WDR90 XRCC3 XRCC6 YIPF4 ZBED8L ZFYVE21 ZGPAT ZNF652 ZNF655 ZNF668 ZSCAN9

Column: jamapsychiatry-e241429-s002.xlsx-LUSC_TWAS_Comparison-Unnamed_1; jamapsychiatry-e241429-s002.xlsx-LUSC_TWAS_Comparison-Unnamed_29
Genes (2229): A4GNT AAMDC AASDH AASS ABAT ABCA13 ABCB9 ABCC8 ABCD2 ABHD16B ABHD4 ABLIM3 ABO ACACB ACADM ACBD3 ACCS ACOT11 ACOT4 ACP6 ACSF3 ACSL5 ACSM1 ACSM5 ACTL10 ACTMAP ACTN3 ACTR3C ACTR8 ACYP2 ADA2 ADAM28 ADAM32 ADAM33 ADAMDEC1 ADAMTS14 ADAMTS20 ADAT1 ADCK1 ADCY3 ADCY4 ADCYAP1 ADGRE2 ADGRG7 ADHFE1 ADORA2B AEBP1 AFAP1L1 AFG2B AGA AGFG2 AGPAT2 AGT AGTR1 AGTRAP AHI1 AIG1 AIM2 AIRIM AK9 AKAP11 AKAP3 AKIP1 AKIRIN1 AKR1B15 AKT3 ALDH16A1 ALDH18A1 ALDH5A1 ALDH8A1 ALDH9A1 ALDOB ALG11 ALG1L2 ALG8 ALG9 ALK ALKBH5 ALMS1 ALOX12 ALOX12B ALOX5AP AMACR AMH AMIGO1 AMZ1 ANAPC13 ANAPC4 ANAPC7 ANKDD1A ANKLE1 ANKMY1 ANKRD35 ANKS6 ANLN ANO5 ANO6 ANO9 ANPEP ANTKMT ANXA2 ANXA5 ANXA8L1 AP1B1 AP2M1 AP3M2 AP3S2 AP4M1 APBA1 APIP APOBEC3A APOBEC3G APOC1 APOC2 APOC4 APOE APOL1 APOL4 AQR ARFGAP3 ARHGAP11B ARHGAP18 ARHGAP20 ARHGAP35 ARHGEF35 ARHGEF5 ARIH1 ARL14EP ARL16 ARL17B ARL3 ARMC9 ARMH3 ARSA ARSB ART5 ARV1 AS3MT ASAH2B ASAP3 ASB16 ASCC3 ASGR2 ATAD3B ATG10 ATG14 ATG4C ATIC ATP11B ATP13A2 ATP1B2 ATP23 ATP2C2 ATP5IF1 ATP5MC2 ATP6V0A2 ATP6V0D1 ATP6V0E2 ATP6V1D ATP6V1E2 ATP8A2 ATP8B3 ATP8B4 ATRAID ATRIP ATXN10 ATXN1L AURKC B3GAT1 B3GLCT B9D2 BABAM1 BACH1 BAG3 BAG5 BANF1 BATF3 BBS1 BBS10 BBS12 BBS2 BCL10 BCO2 BDH2 BEND6 BFSP2 BGLAP BHMT BHMT2 BIN1 BIRC5 BIRC7 BIVM BKGD BLOC1S2 BLTP3A BLZF1 BMP8A BMPR1A BNIP1 BOLA3 BORCS7 BPI BPIFA1 BRD3OS BRD9 BRI3BP BRK1 BROX BTBD7 BTNL8 BTRC C11orf21 C11orf65 C11orf87 C12orf43 C12orf60 C17orf100 C17orf107 C17orf75 C19orf33 C19orf44 C1GALT1 C1QL3 C1QTNF9B C1orf159 C1orf216 C22orf15 C2orf15 C2orf42 C4orf33 C5orf34 C5orf47 C6orf163 C6orf62 C7orf25 C8orf58 C9orf43 C9orf78 CAB39L CABCOCO1 CACNA1G CACNB2 CACYBP CAD CADM2 CALHM2 CALHM6 CAMK2N2 CAND2 CAPG CAPN1 CAPN9 CARD10 CARD19 CARD8 CARNMT1 CARS2 CASP3 CASP6 CASP7 CASP8 CASP9 CAT CATSPER2 CATSPERE CATSPERG CATSPERZ CAVIN3 CBLC CBLN2 CBLN3 CBR4 CC2D1B CCDC107 CCDC122 CCDC125 CCDC134 CCDC152 CCDC154 CCDC163 CCDC18 CCDC30 CCDC32 CCDC66 CCDC7 CCDC73 CCDC74B CCDC82 CCDC93 CCL24 CCN5 CCR1 CCT8 CCZ1B CD101 CD151 CD1E CD209 CD244 CD28 CD300A CD300C CD300LB CD33 CD37 CD3G CD4 CD52 CDADC1 CDC14A CDC16 CDC26 CDC42 CDC42BPG CDC7 CDH10 CDH15 CDH16 CDH23 CDK10 CDK2AP1 CDK5RAP3 CDO1 CDX1 CEACAM1 CEACAM21 CEACAM4 CEBPZ CEL CENPP CENPQ CENPU CENPV CEP104 CEP128 CEP135 CEP19 CEP192 CEP63 CEP85L CERKL CERS3 CFAP298 CFAP418 CFAP44 CFAP54 CFAP69 CFAP91 CFD CFDP1 CFHR3 CFL2 CFLAR CGREF1 CHAF1A CHCHD2 CHCHD6 CHD3 CHI3L1 CHIA CHID1 CHIT1 CHLSN CHMP1A CHMP2B CHMP4C CHP2 CHPT1 CHRNA1 CHRNE CHRNG CHST13 CHURC1 CIAPIN1 CIB2 CILP CKAP2 CKB CKMT1A CLBA1 CLDN15 CLEC12A CLEC14A CLEC18A CLEC3B CLHC1 CLK4 CLN8 CLXN CMA1 CNGA1 CNIH4 CNKSR1 CNTF CNTFR CNTLN CNTN1 CNTROB COA1 COA6 COA8 COG4 COG6 COL15A1 COL21A1 COL6A2 COL6A5 COLEC10 COMMD5 COMMD9 COPG2 COQ5 COQ6 COQ8A COX11 COX16 COX17 COX4I2 COX5A COX5B CPA5 CPN2 CPNE1 CPO CPS1 CPSF2 CPT1B CPXM1 CPZ CRABP1 CRACR2B CRAT CRB1 CRCP CREB1 CREB3L1 CRELD1 CRIP3 CRIPTO CRISPLD2 CRLF3 CRMP1 CRYGN CRYL1 CRYZ CSGALNACT1 CSGALNACT2 CST1 CST2 CST4 CST5 CSTA CSTL1 CTBS CTDNEP1 CTH CTNS CTSF CTSO CTSS CTSW CTU2 CWF19L1 CYB5A CYB5R3 CYP20A1 CYP2D6 CYP3A5 CYP4B1 CYP4F11 CYP4F12 CYP4V2 CYSTM1 CZIB D2HGDH DAP DARS1 DCAF13 DCAF4 DCAKD DCBLD1 DCLK3 DCPS DCSTAMP DCTD DCTN5 DDB2 DDO DDX1 DDX11 DDX25 DDX51 DDX55 DDX59 DDX60L DECR2 DELE1 DEMA1 DEPP1 DEPTOR DEUP1 DGCR6 DHFR DHODH DHRS1 DHRS7 DHX15 DIMT1 DIS3L DIS3L2 DISP2 DKKL1 DMAC2L DMP1 DNAAF19 DNAH11 DNAH5 DNAH7 DNAJC15 DNAJC18 DNAJC22 DNAL4 DNALI1 DNASE1L3 DNASE2B DNLZ DNPH1 DNTTIP1 DNTTIP2 DOCK5 DOCK8 DOP1A DPH3 DPM2 DPP7 DPP8 DPT DPY19L1 DPY19L2 DPY19L3 DPYSL4 DR1 DRC2 DRC8 DRICH1 DSCC1 DSTYK DTNBP1 DTWD1 DTWD2 DTYMK DUOX1 DUOX2 DUOXA1 DUOXA2 DUSP14 DUSP18 DUSP26 DYNC2H1 DYNC2I1 DYNC2LI1 DYNLT5 ECHDC3 EDEM3 EEF1AKMT2 EEF1AKMT3 EEF1E1 EEF1G EEF2 EFCAB13 EFCAB5 EFCAB7 EFHB EFNB3 EIF1AD EIF2AK4 EIF2B2 EIF3C EIF3CL EIF3F EIF4EBP1 EIF5A ELAC2 ELF5 ELP5 EMC1 EMC2 EMC9 EME2 EML3 ENDOG ENOSF1 ENPP5 ENTPD1 ENTPD5 EPB41L5 EPDR1 EPHB3 EPHX2 ERAP1 ERAP2 ERCC6L2 ERCC8 ERP27 ESPNL ESR2 ETAA1 ETFA ETFBKMT ETFRF1 ETV7 EVI2A EVI5 EXO5 EXOC4 EXOG EXOSC9 EXT1 F11 F2RL3 F5 FADS2 FAHD1 FAHD2B FAIM2 FAM153A FAM161B FAM162A FAM162B FAM171B FAM174C FAM216A FAM221B FAM228A FAM229B FAM234B FAM3B FAM43B FAM47E FAM53A FAM81A FANCA FANCM FASTKD4 FBLL1 FBLN2 FBLN7 FBN2 FBXO2 FBXO39 FBXW8 FCER1G FCGR2B FCN1 FCRL2 FCRL3 FCRLA FCRLB FDX1 FDXACB1 FDXR FES FEZ1 FGFBP2 FHAD1 FHIP2B FHL3 FHL5 FIBP FIGNL1 FIS1 FJX1 FKBP7 FKRP FLACC1 FLCN FLII FMO2 FN3K FN3KRP FNTB FOLR3 FOXRED1 FPR1 FPR3 FRZB FTSJ3 FUCA2 FUT2 FUT7 FYCO1 G3BP2 GAA GABBR2 GABRR1 GABRR2 GAD1 GAL3ST3 GALC GALK2 GALNT12 GALNT15 GALNT17 GALNT7 GALNT8 GALNTL6 GALT GAR1 GAREM1 GARIN1A GARNL3 GASK1B GATC GATM GBA1 GBP3 GBP7 GDF6 GDPGP1 GEMIN7 GEN1 GET1 GFM1 GGA2 GGH GIMAP2 GIMAP6 GINS2 GIPC3 GJB4 GJB7 GLIPR1L2 GLT8D2 GLYATL2 GMPPB GNA12 GNB1L GNG10 GNGT2 GNL2 GNLY GNMT GNPTAB GOLGA6L9 GOLPH3L GOT2 GP1BA GPA33 GPAA1 GPAM GPATCH1 GPBAR1 GPHN GPIHBP1 GPLD1 GPN3 GPNMB GPR17 GPR180 GPR63 GPRC5D GPRIN1 GPX4 GPX7 GRAMD1A GRAMD4 GRHPR GRID1 GRIN3B GRIP2 GRK4 GRK7 GRPEL1 GRTP1 GSDMA GSDMB GSDMC GSDMD GSTM1 GSTM3 GSTM5 GSTT1 GSTT2 GSTZ1 GTF2A1L GTF2H1 GUCA1B GUF1 GXYLT1 GXYLT2 GYPE H1-7 H6PD HAAO HACD4 HAGHL HAPLN1 HAUS5 HAUS8 HAX1 HDHD2 HEATR6 HEMK2 HERPUD2 HEXD HGSNAT HHEX HIBCH HIP1 HKDC1 HLCS HM13 HMBS HMGCL HMGCS2 HMGN1 HMGN3 HOMER2 HOPX HORMAD1 HOXA3 HOXB2 HP HPCAL4 HPS3 HPS4 HRCT1 HRG HRH4 HRNR HS2ST1 HSBP1L1 HSCB HSD17B11 HSD17B12 HSDL2 HTATIP2 HTR1F HTR2B HYAL3 IBSP ICOSLG ID1 IDH2 IDI2 IDUA IFI27L1 IFI27L2 IFIT5 IFITM3 IFNAR1 IFT172 IFT46 IFT52 IFT74 IFT88 IGFLR1 IGFN1 IGHMBP2 IGSF9 IHH IHO1 IKBIP IKZF1 IL12A IL12B IL12RB1 IL17RA IL18 IL32 IL7R IMMT IMPA1 IMPACT INCA1 INPPL1 INTS1 INTS14 INTS4 INVS IPO11 IPO8 IQCB1 IQCH IQCK IQCN IQGAP1 IRF5 IRF7 IRX6 ISCU ITGAD ITGB2 ITGB3BP ITIH4 ITPA ITPKC IZUMO1 JAGN1 JAML JSRP1 KANK1 KASH5 KAT8 KBTBD11 KBTBD2 KCNA2 KCNA6 KCNAB1 KCNE4 KCNIP4 KCNJ10 KCNK13 KCNK17 KCNS3 KCTD7 KDM8 KERA KHDRBS2 KHK KIAA0232 KIAA0825 KIAA1586 KIF24 KIF2A KIF6 KLHDC4 KLHL30 KLHL36 KLHL5 KLHL7 KLK4 KLKB1 KLRC1 KLRC2 KLRC4 KNOP1 KNSTRN KRT1 KRT24 KRT3 KRT34 KRT38 KRT74 KRT79 KRT83 KRTAP5-2 KRTAP5-8 KRTAP5-9 KY KYAT3 L1TD1 L2HGDH LACC1 LAMC3 LAP3 LARS1 LARS2 LCA5L LCE1C LCLAT1 LCMT2 LCNL1 LDAF1 LDAH LDHC LDLRAD2 LDLRAP1 LEKR1 LEPR LEPROTL1 LETMD1 LGALS2 LGALS7 LGALS7B LGSN LHFPL2 LHPP LIG3 LILRA1 LILRA2 LILRA3 LILRA6 LILRB1 LILRB3 LIN52 LIN7C LINS1 LIPA LIPC LIPT1 LIPT2 LLGL1 LLPH LNP1 LNPK LOC728392 LONP1 LOXHD1 LOXL4 LPXN LRIT3 LRP6 LRPAP1 LRPPRC LRRC15 LRRC19 LRRC20 LRRC25 LRRC31 LRRC37A LRRC37A2 LRRC40 LRRC46 LRRC52 LRRC58 LRRC61 LRRC8E LRRIQ3 LRWD1 LSG1 LSMEM1 LSP1 LTF LY6D LY6K LY75 LY86 LYG1 LYNX1 LYRM4 LYRM9 LYZ MAB21L4 MACO1 MAD2L1 MADD MAG MAL2 MAN2B2 MANBA MAP4K5 MAPDA MAPK13 MAPK3 MAPKAPK5 MAPRE1 MAPT MARCO MASTL MATCAP2 MAVS MBOAT1 MBOAT4 MBTPS1 MCCC1 MCM3AP MCM8 MCM9 MCOLN2 MCOLN3 MDGA1 MEAF6 MEAK7 MECR MED17 MED19 MED21 MED28 MED8 MEDAG MEGF6 MEPE METAP1D METTL15 METTL17 METTL18 METTL27 METTL2B METTL4 METTL6 MFAP2 MFF MFGE8 MFSD6 MGAT4C MGMT MGST3 MILR1 MINDY4 MIS18BP1 MISO1 MITD1 MKNK1 MLC1 MLH3 MLKL MLST8 MMAA MMAB MMACHC MMD MMEL1 MMP1 MMP12 MMP17 MMP24 MMP7 MMRN1 MMUT MNDA MOB4 MOCOS MON1B MORN4 MPI MPND MR1 MRE11 MREG MRGPRX3 MRI1 MRM2 MRM3 MRO MRPL14 MRPL18 MRPL21 MRPL32 MRPL34 MRPL39 MRPL42 MRPL48 MRPL50 MRPL54 MRPS10 MRPS14 MRPS18C MRPS21 MRPS33 MRPS7 MRPS9 MRS2 MRTO4 MS4A14 MS4A4A MS4A7 MSANTD1 MSH3 MSL2 MT1E MTCL3 MTERF3 MTG1 MTG2 MTHFS MTHFSD MTLN MTNAP1 MTRF1L MTRR MTUS2 MUCL1 MUL1 MUTYH MVB12A MVB12B MVD MX1 MXI1 MXRA7 MYBPC2 MYCBPAP MYH15 MYLK2 MYO15A MYO15B MYO1F MYO1H MYO5B MYO5C MYO7B MYOM1 MYOM2 MYORG MZT2A N4BP2L2 NAA60 NAAA NAALAD2 NAALADL1 NAGK NAGPA NAPRT NARS2 NAT8 NBPF3 NCAPG NCAPH2 NCCRP1 NCEH1 NDE1 NDN NDUFA10 NDUFAF8 NDUFC1 NDUFC2 NDUFS5 NDUFV3 NEDD4 NEIL3 NEK11 NEK3 NELFCD NFRKB NHEJ1 NIF3L1 NINJ1 NIPAL1 NIPAL4 NIPSNAP1 NIPSNAP2 NIPSNAP3A NKAIN2 NKX2-8 NLGN1 NLRC3 NLRP2 NLRP6 NMB NME1-NME2 NME2 NME6 NME7 NMRAL1 NMRK1 NMT2 NMUR1 NNT NOD1 NOM1 NOMO3 NOP10 NOP16 NOP56 NOS1 NOSTRIN NOXA1 NOXRED1 NPFFR2 NPHP3 NPHP4 NPTX1 NPTX2 NQO2 NR1D2 NR2E3 NRBF2 NSA2 NSFL1C NSUN4 NSUN6 NT5C3A NT5C3B NT5DC2 NTAQ1 NTMT2 NTN4 NTNG1 NTPCR NTSR1 NUDT12 NUDT13 NUDT15 NUDT18 NUDT2 NUDT21 NUF2 NUP133 NUP210L NUP88 NUTM2G NXPE4 NYNRIN OAS3 OBP2A OBSCN ODAD1 OGFOD2 OGN OPA3 OPN1SW OR1J1 OR1J2 OR2A1 OR2A7 OR51E1 OR51E2 OR52N4 OR7D2 ORM1 ORMDL1 ORMDL3 OSCAR OSGEP OXA1L OXER1 OXGR1 P2RX1 P2RX4 P2RX6 P2RY11 P2RY12 P2RY2 P2RY6 PAAF1 PACC1 PACRGL PADI2 PAG1 PAK2 PAK4 PAMR1 PANK2 PANX1 PAQR6 PARK7 PARP4 PARPBP PAX8 PBLD PBX3 PCBP3 PCCB PCDHA10 PCDHA13 PCDHGA8 PCGF2 PCMTD2 PCNX1 PCP2 PCYOX1L PDCD11 PDE1A PDE7B PDF PDHB PDHX PDIK1L PDK2 PDLIM3 PDXK PEBP4 PEX11G PEX6 PEX7 PFAS PFDN1 PFN4 PGA3 PGAM2 PGAM5 PGAP3 PGAP6 PGD PGGHG PGLS PGLYRP4 PHF5A PHOSPHO2 PHPT1 PIBF1 PIDD1 PIGF PIGN PIGP PIGQ PIGX PIGZ PIK3R6 PILRB PISD PITPNC1 PITRM1 PKD2L1 PKDREJ PKHD1 PKP4 PLA2G4C PLA2G5 PLA2R1 PLAAT3 PLAC9 PLCG2 PLD4 PLEKHA8 PLEKHB1 PLEKHH2 PLGRKT PLIN1 PLPP7 PLPPR1 PM20D1 PMEL PMF1 PMM1 PMM2 PMS1 PMS2 PNLDC1 PNMA8A PNP PNPLA7 PNPO POFUT2 POFUT3 POGK POGLUT1 POGLUT3 POLA2 POLE3 POLI POLL POLN POLR1A POLR1B POLR1E POLR2J POLR2J2 POLR3D POLRMT POMT1 POMZP3 POP5 POSTN POTEF PPCDC PPFIA2 PPIB PPID PPIL1 PPIL2 PPIL3 PPM1G PPP1R14A PPP1R27 PPP1R3C PPP2R3C PRAG1 PRAM1 PRDX3 PRELID2 PRH1 PRICKLE4 PRIMPOL PRMT6 PRMT7 PROC PROCA1 PROCR PRORP PROZ PRPF6 PRPH2 PRR12 PRR15L PRR4 PRRG4 PRSS35 PRUNE2 PSD4 PSG4 PSMA2 PSMA4 PSMC3IP PSMD2 PSMG1 PTAFR PTBP3 PTDSS2 PTER PTGER1 PTGR2 PTGR3 PTPN5 PTPRN PTTG1IP PUS10 PUS3 PWP2 PXDNL PXN PYGL PYROXD1 PYROXD2 QDPR QRSL1 RAB17 RAB29 RAB2A RAB33B RAB38 RAB3A RAB3GAP2 RAB40B RABGAP1 RABGAP1L RABGGTA RABL3 RAD51C RAD52 RALB RANGRF RARS2 RASIP1 RBBP9 RBIS RBM33 RBM44 RBM45 RBM6 RCN2 RCVRN RDM1 RDX REEP1 REP15 RERE RETSAT REV1 REXO4 RFC5 RFT1 RFWD3 RFX8 RGS11 RGS14 RGS18 RGS19 RHBDD3 RHCE RHD RHPN2 RIDA RIN3 RIOK2 RIPOR2 RITA1 RMDN2 RMI2 RMND1 RNASE1 RNASE10 RNASE2 RNASE3 RNASE6 RNASET2 RND2 RNF157 RNF166 RNF180 RNF24 RNF4 RNF40 RNFT1 RNGTT RNH1 RNPEP RPAP1 RPL12 RPL36 RPL36AL RPL7L1 RPL8 RPL9 RPLP2 RPS23 RPS26 RPS28 RPS5 RPS6KB2 RPS6KL1 RPS9 RPSA RPUSD3 RRAS2 RRH RRN3 RRP12 RRP15 RRP7A RSPH14 RSPH3 RSPO1 RSPO3 RTL10 RTN4 RUFY4 RUNDC1 RWDD2B RWDD3 S100A1 S100A14 S100A8 SAAL1 SAFB SALL4 SAMD9L SAMTOR SANBR SAP30L SARDH SAXO2 SCAMP5 SCAPER SCARA5 SCO2 SCPEP1 SCRN2 SDC3 SDHC SDR39U1 SDSL SEC14L4 SEC22A SEC24D SEC31B SELENOO SELENOP SEMA3E SEMA4B SENP1 SENP7 SERAC1 SERF1A SERGEF SERHL2 SERPINA11 SERPINA4 SERPINA9 SERPINB10 SERPINB11 SERPINC1 SERPIND1 SERPINF2 SERPINI2 SESTD1 SETD4 SETD6 SETD9 SETMAR SFRP2 SFRP5 SFXN2 SFXN3 SGCA SGO1 SGSM3 SH2D4B SH3BGR SH3GLB2 SH3RF1 SH3YL1 SHC2 SHF SHLD2 SHMT1 SHPK SHTN1 SIAE SIGLEC10 SIGLEC11 SIGLEC12 SIGLEC14 SIGLEC16 SIGLEC5 SIK3 SIPA1 SIRAL2 SIRPB2 SKA2 SKIC3 SLAMF9 SLC11A1 SLC11A2 SLC13A4 SLC14A1 SLC18A1 SLC19A2 SLC1A1 SLC22A16 SLC22A4 SLC22A5 SLC25A10 SLC25A16 SLC25A19 SLC25A24 SLC25A26 SLC25A27 SLC25A34 SLC25A41 SLC25A51 SLC26A7 SLC26A8 SLC27A4 SLC27A5 SLC2A10 SLC2A11 SLC2A4 SLC2A5 SLC2A8 SLC35A1 SLC35B4 SLC35F5 SLC35G5 SLC36A1 SLC38A11 SLC41A3 SLC44A3 SLC49A3 SLC5A11 SLC5A4 SLC5A6 SLC5A9 SLC60A2 SLC67A1 SLC68A1 SLC6A1 SLC6A3 SLC6A7 SLC71A2 SLC7A9 SLC9A3 SLCO1B1 SLFN5 SLU7 SMARCE1 SMC2 SMC4 SMCR8 SMDT1 SMG9 SMIM19 SMIM8 SMPD2 SMPDL3B SMTNL1 SMUG1 SNAP29 SNCG SNED1 SNRNP25 SNRNP27 SNRPD1 SNX11 SNX16 SNX18 SNX19 SNX22 SNX31 SNX32 SOHLH2 SOS1 SPA17 SPAG7 SPAG9 SPATA1 SPATA20 SPATA24 SPATA2L SPATA32 SPATA45 SPATA9 SPATC1L SPCS1 SPDYE2 SPG21 SPINK1 SPINK6 SPIRE1 SPMIP6 SPMIP8 SPPL2A SPRYD4 SPTBN5 SPTY2D1 SRBD1 SRD5A3 SRPRB SRR SRSF12 SSBP4 SSC5D SSTR3 ST6GALNAC5 ST7L ST8SIA4 STAB2 STAG1 STAG3 STAP1 STARD3 STEAP1 STIMATE STING1 STK4 STMP1 STN1 STOML3 STON1-GTF2A1L STOX1 STRC STX17 STX18 STX8 SUCLA2 SULT1A1 SUMF1 SUMF2 SUPT3H SURF1 SUSD1 SUSD2 SVBP SVOP SYCE1L SYCE3 SYF2 SYNGR3 SYNM SYNPO2L SYNRG SYPL2 SYS1 SYT17 SYT2 SYT3 TADA2A TAF1B TAF5L TAMM41 TANGO2 TAPBPL TAS2R14 TAS2R20 TAS2R31 TAS2R4 TAS2R43 TAS2R5 TBC1D7 TBCD TBCK TBKBP1 TCEA3 TCEANC2 TCERG1 TCHP TCP10L TCP11 TCP11L2 TCTN2 TDRD3 TDRD5 TDRD6 TDRD9 TDRKH TERF1 TES TEX101 TEX2 TEX26 TF TFB1M TGDS TGOLN2 THAP3 THAP5 THNSL2 THY1 TIFAB TIGAR TIGD1 TIGD5 TIMCC TIMELESS TIMM10 TIMM13 TLCD3A TLL2 TLR1 TLR2 TM4SF19 TM7SF2 TM9SF4 TMBIM4 TMCC2 TMED6 TMEM114 TMEM121B TMEM128 TMEM129 TMEM156 TMEM158 TMEM163 TMEM17 TMEM176A TMEM176B TMEM177 TMEM18 TMEM183A TMEM204 TMEM209 TMEM216 TMEM217 TMEM220 TMEM230 TMEM232 TMEM236 TMEM245 TMEM254 TMEM255B TMEM263 TMEM268 TMEM273 TMEM37 TMEM38B TMEM50A TMEM60 TMEM63A TMEM68 TMEM70 TMEM80 TMEM86B TMEM9 TMEM9B TMF1 TMPRSS13 TNFSF12-TNFSF13 TNN TNNI1 TNNI3K TNS2 TOB2 TOGARAM2 TOMM70 TOP3A TOP6BL TOR1B TOR3A TP53I3 TP53INP2 TPGS2 TPSB2 TPSD1 TRAPPC12 TRAPPC2L TRAPPC4 TRDN TREML4 TREX1 TRIM23 TRIM28 TRIM4 TRIM45 TRIM63 TRIM66 TRIM69 TRIP4 TRIT1 TRMO TRMT44 TRMT61A TRMT61B TRPM6 TRPV3 TSEN15 TSEN2 TSFM TSG101 TSGA10 TSKS TSLP TSNARE1 TSPAN10 TSPAN15 TSPAN32 TSPAN9 TSSK1B TSSK3 TSTD1 TTBK1 TTC12 TTC19 TTC21A TTC23 TTC27 TTC3 TTC32 TTC38 TTC4 TTC9C TTLL13 TTLL4 TTLL5 TTLL9 TUBA8 TUBB1 TUBE1 TUBG2 TVP23B TWF2 TXLNB TXNDC15 TXNL4A TXNRD2 TYRP1 TYW1 TYW1B TYW3 U2AF1L4 UACA UBA7 UBE2M UBXN2A UBXN2B UBXN6 UCK1 UCP2 UFSP1 UGGT2 UGT1A8 UGT2B4 UGT2B7 UGT3A2 ULK3 ULK4 UNC13A UNC45B UPF3A UPK3B UQCC1 UQCC3 URB1 URM1 UROC1 UROS USH1C UTP20 UTS2 UTS2B UVSSA VAMP1 VAMP3 VAMP5 VAMP8 VASH1 VAT1L VCAM1 VDAC2 VEGFB VENTX VHL VIRMA VMO1 VN1R1 VNN1 VNN2 VPREB3 VPS16 VPS35L VPS36 VPS9D1 VSNL1 VSTM1 VWA8 VWDE VXN WARS2 WASHC3 WDR12 WDR18 WDR25 WDR31 WDR4 WDR41 WDR55 WDR6 WDR83OS WDR86 WDR93 WDR97 WDSUB1 WFDC3 WFIKKN1 WHAMM WNK1 WNT10B WRAP73 WRNIP1 WSB2 WWC2 XIRP2 XKR9 XPC XPNPEP3 XRCC2 XRCC5 XRRA1 XXYLT1 XYLB XYLT1 YBEY YES1 YPEL1 YWHAB ZBTB25 ZBTB32 ZBTB37 ZBTB45 ZBTB7B ZC3H3 ZC3HAV1 ZC3HAV1L ZDHHC8 ZFAND2A ZFP1 ZFP14 ZFTA ZFYVE1 ZG16B ZMYND12 ZNF100 ZNF107 ZNF117 ZNF138 ZNF155 ZNF16 ZNF174 ZNF175 ZNF18 ZNF181 ZNF195 ZNF197 ZNF211 ZNF212 ZNF213 ZNF215 ZNF232 ZNF239 ZNF248 ZNF257 ZNF266 ZNF273 ZNF284 ZNF285 ZNF30 ZNF302 ZNF324 ZNF324B ZNF333 ZNF334 ZNF33B ZNF34 ZNF347 ZNF354A ZNF404 ZNF419 ZNF425 ZNF429 ZNF439 ZNF467 ZNF486 ZNF492 ZNF493 ZNF497 ZNF502 ZNF514 ZNF540 ZNF543 ZNF550 ZNF554 ZNF559 ZNF562 ZNF565 ZNF575 ZNF580 ZNF585B ZNF586 ZNF593 ZNF600 ZNF623 ZNF624 ZNF641 ZNF669 ZNF670 ZNF682 ZNF683 ZNF695 ZNF697 ZNF708 ZNF717 ZNF75A ZNF763 ZNF765 ZNF770 ZNF773 ZNF774 ZNF786 ZNF79 ZNF793 ZNF80 ZNF83 ZNF830 ZNF837 ZNF839 ZNF84 ZNF846 ZNF880 ZNF92 ZNG1A ZNHIT3 ZNHIT6 ZP3 ZPR1 ZRANB3 ZSCAN21 ZSWIM7 ZYG11B
